Source: Rummagene, which extracts columns of genes from supplementary tables. Genes are given as human symbols even where the study used another organism, and not in the table's order.

Genes (10): ALPL, BMP2, COL2A1, CP, DLX5, MMP13, MMP3, PRL, SERPINA1, SOX5
Column: main.nxml-Table_2-Gene_name

Genes (9): ALPL, BMP2, COL2A1, CP, DLX5, MMP13, MMP3, SERPINA1, SOX5
Column: main.nxml-Table_5-Receptor

Paper: PMC10830515
